Paper: PMC11982354 (part 5 of 5)
Source: Rummagene, which extracts columns of genes from supplementary tables. Genes are given as human symbols even where the study used another organism, and not in the table's order.

Column: 41418_2024_1430_MOESM2_ESM.xlsx-Supplementary_S19-Unnamed_5
Genes (525): AASS, ABTB2, ACER1, ACP7, ACRV1, ACTA1, ACTRT3, ADAMTS9, ADCK1, ADCY1, ADGRB3, ADM, ADRA1D, AGTR1, AK5, AKT1, ANGEL1, ANK2, ANKRD1, ANKRD2, ANKRD9, ANOS1, AOC2, APBA1, APLP1, ARFGAP3, ARFGEF2, ARHGAP22, ARHGEF12, ARHGEF18, ARHGEF28, ARL2, ASAH2, ATP1A3, ATP2B1, ATP6V0A4, ATP8B1, AZIN1, B3GNT9, B4GALT6, BAX, BCAS4, BCL2L1, BDNF, BEX2, BICDL1, BID, BLTP3A, BOK, BOLA2B, BPGM, BTBD10, BTBD3, BTBD6, BTC, BTG4, C10orf143, C19orf33, C1orf94, CABLES2, CACNA1G, CACNA2D1, CACNG7, CACNG8, CADPS, CAMK2N2, CAMK4, CAND2, CAST, CAVIN4, CCDC190, CCNA1, CCNC, CCNK, CCNO, CCSER2, CD177, CD200R1, CD33, CDA, CDC14A, CDC42BPB, CDIP1, CDK14, CDK2AP1, CEP170B, CEP19, CEP41, CERS1, CFL2, CGA, CHFR, CHMP2B, CHST7, CHSY3, CHUK, CLGN, CLIC4, CLINT1, CLIP1, CLPSL2, CMTM1, CNIH2, CNKSR3, CNN3, COL8A1, COMMD7, CPA4, CPT1A, CSF2, CSMD2, CSRP1, CXADR, CYP3A4, DAPP1, DCC, DDAH1, DDIT3, DDX60L, DENND11, DIRAS1, DKK1, DNAJB4, DNAJC30, DNAJC6, DNM1, DNM3, DTNBP1, DTWD2, DUSP14, DUSP15, DUSP3, DYDC2, DYNC1H1, DYSF, EDARADD, EEF1A2, EIF5A2, ELMO2, ELOVL7, ENO4, ENPP1, EPG5, EPGN, EPS8, EVI2B, EXOC5, F12, F3, FAM131A, FAM184A, FAM186B, FAM43B, FAXC, FBF1, FBLL1, FBN1, FBXL16, FER1L5, FGF1, FGF11, FGF2, FHIP2A, FLRT3, FNDC10, FOXG1, FOXRED2, FRAS1, FRMD4A, FRMD6, FRY, FSD1, FUOM, GABRB1, GAD1, GALNT3, GARRE1, GAS2L3, GATA3, GCA, GFOD1, GGA2, GIPC2, GK, GLRB, GMFB, GNA11, GNG12, GOLGA3, GOLGA4, GORASP1, GPR137B, GPR176, GPR83, GPRC5A, GPRC5B, GPS2, GRK3, GSKIP, GSTT2B, GTF2H1, GULP1, GYG2, H1-0, H1-4, HAGH, HEPHL1, HHAT, HIVEP3, HMGA2, HMSD, HPS5, HSPA12A, HSPB8, HTR1F, HYDIN, IER3IP1, IL17RD, INPP4B, IPO7, IRAK3, ITGA9, ITGB3, ITIH3, IVL, KBTBD8, KCNK6, KCTD17, KHDRBS3, KIAA1549, KICS2, KLHL22, KLHL23, KRT80, KRTAP2-2, KSR2, LACTB, LACTB2, LAMTOR1, LARP4, LCP1, LIMK1, LIN7A, LIN7B, LIPH, LLPH, LMNTD1, LMO7, LNP1, LPAR1, LPIN2, LRIG1, LRRFIP2, MACIR, MACROH2A2, MAMLD1, MAMSTR, MAP3K9, MAP6, MAP7, MARCHF2, MARCHF3, MBNL3, MBP, MCAM, MCOLN3, MCUR1, MEF2C, MICU1, MNX1, MORC4, MOSPD1, MSRB3, MT-CO1, MT-CO2, MT-ND4, MT-ND4L, MTCL1, MTCL2, MTMR1, MUSK, MYCBP, MYEF2, MYO5B, NBEA, NBPF3, NCAM1, NCF2, NCOR2, NEDD4L, NEK7, NEURL3, NEXN, NF2, NGFR, NKIRAS1, NKX3-2, NLK, NOG, NPAS2, NR2F1, NRG1, NRIP3, NRL, NTN4, NUAK2, NXF3, NXPE3, NXPH4, OAT, OMA1, OPHN1, OR2A7, ORAI2, OSBP2, OSBPL8, OSGIN2, OTOGL, PABIR2, PACS1, PADI1, PALM2AKAP2, PAPSS2, PAQR3, PBX3, PBX4, PCDH10, PCDHA6, PCGF5, PCLO, PCNX4, PCSK1N, PDE2A, PDE6C, PDP1, PEG10, PI4K2A, PIK3CB, PINK1, PINLYP, PIP4K2A, PLA2G4A, PLAAT3, PLCE1, PLPPR5, PNPLA3, POGLUT3, POPDC1, PPARD, PPDPF, PPFIBP1, PPP1R3C, PPP2R3B, PPP2R5C, PPP4R4, PRDM5, PREX1, PRKAR2B, PRKCA, PRKCQ, PRND, PRR13, PRR16, PRRG4, PRSS35, PSG1, PSG3, PSG6, PSG9, PSTPIP2, PTBP3, PTER, PTGDR, PTPMT1, PTPRB, PTPRQ, PTPRR, PURB, PXMP4, RAB21, RAB3B, RAB3IP, RADIL, RAP1B, RAP1GAP2, RASSF3, RCN1, RFPL4A, RGS4, RGS5, RHEB, RIMS1, RIMS2, RMC1, RNF157, RPS6KA2, RSRC1, RUMY4, RXYLT1, SALL1, SAMD4A, SAPCD1, SCCPDH, SCIN, SCML1, SCML2, SCN2B, SCOC, SDSL, SEC14L1, SEC14L4, SELENON, SEMA3D, SENP3, SERPINB10, SERPINB7, SERTAD4, SGIP1, SGPL1, SH2B3, SH3RF1, SH3RF2, SHLD3, SHTN1, SKAP1, SLC14A1, SLC16A10, SLC16A13, SLC16A6, SLC25A46, SLC26A4, SLC28A3, SLC29A3, SLC30A9, SLC35A3, SLC35F4, SLC43A2, SLC4A11, SLC4A8, SLC6A17, SMIM29, SMKR1, SNX25, SOCS4, SORBS1, SORT1, SP110, SP2, SPA17, SPAG9, SPATA18, SPECC1L, SPHK2, SPINK1, SPNS2, SPON1, SPSB2, SRFBP1, SRGAP1, ST3GAL6, STK40, STOX1, STYK1, SUGCT, SWAP70, SYBU, SYDE2, SYN1, SYNE4, SYT16, SYT9, SYTL4, TAX1BP1, TBC1D15, TBC1D23, TEAD1, TEC, TECPR2, TGFBR1, THBS1, TLR4, TM6SF1, TNFRSF19, TNFRSF4, TOM1L2, TP53I13, TPD52, TRAF3, TRHDE, TRIM2, TRIM36, TRIM37, TRMT61A, TSPAN12, TSPAN8, TST, TTC7B, TTC9, TUFT1, TWSG1, ULBP1, ULK2, UNC5A, USB1, USP11, USP18, USP53, VAT1L, VEPH1, VTI1A, XPOT, YEATS4, ZCCHC18, ZDHHC23, ZNF22, ZNF414, ZNF488, ZNF611, ZNF649, ZNF839, ZNF844, ZNG1F, ZNRF1, ZP3, ZSWIM5
